Paper: PMC4890564
Source: Rummagene, which extracts columns of genes from supplementary tables. Genes are given as human symbols even where the study used another organism, and not in the table's order.

Column: v1.xml-Table_2-Gene_Symbol
Genes (27): B2M, CEBPA, CEBPG, CTNNB1, EGR1, ETS1, FOS, FOXO1, GATA1, GATA2, GTF2B, HAND2, HIF1A, HNF4A, ID1, JUN, NFAT5, NFATC2, NFATC4, NFKB1, PGK1, RELB, SMAD9, STAT1, STAT2, TGIF1, TP53
